Paper: PMC7576823
Gene lists read by software from the paper's tables and supplementary files (Rummagene). Names were converted to human gene symbols, whatever the organism studied; row order is not kept.

Column: 41598_2020_74810_MOESM1_ESM.xlsx-GSE31023-GENE_SYMBOL
Caption: search for CRC cells in Vesiclepedia revealed 37 research sets containing 22,375 proteins and **1**  Supplementary Information 1
Genes (99): ATF3, PMAIP1, MRPS21, TGFBI, MCM3, NAPSA, HLA-DRB5, HLA-DMA, DUT, IL10RA, HLA-DQA1, MPEG1, TMEM176B, SFT2D2, TRADD, CRIP1, HLA-DPA1, NTRK3, HLA-DPB1, DCAF16, HLA-DQB1, TLN1, SALL4, NOP53, AHNAK, KHDRBS1, HNRNPDL, CXCR5, PDCD4, UTRN, MRPL52, SIDT2, NAAA, GNPNAT1, DNPH1, OR4S1, HNRNPA1L2, RHOB, RNF126, HSD17B10, LFNG, ZSCAN9, MRPS18B, VWA3B, OR6M1, IER5, IL18BP, PNPLA3, CBX5, ATP1A2, CLEC17A, HLA-DQB2, TMEM176A, NXPH4, CD8B, PRDX1, RPSA, SLC25A5, ZCCHC7, FAM229B, RPS3A, OR9Q2, GGA2, PPIH, HLA-DRA, CATSPER2, EIF4B, OR1S1, HLA-DMB, CD79B, NDUFAF8, TMEM51, SLC43A3, NALF1, RHBDL2, ITIH4, ARMC3, ABI3, RPL10, CD52, CELF1, MOBP, CDKN1C, RPS4X, TRAF4, RPL22, FARP1, DTX4, ICOSLG, ACSF2, NBPF10, BAZ1B, RPL10L, MARCKSL1, ARSD, DDR2, GNG7, HSP90AB1, CNPY2

Column: 41598_2020_74810_MOESM1_ESM.xlsx-Exocarta-Protein_name
Caption: search for CRC cells in Vesiclepedia revealed 37 research sets containing 22,375 proteins and **1**  Supplementary Information 1
Genes (1580): YIPF6, PPP4C, HNRNPK, ARF3, PLPP2, RALA, CRYZ, AP3B1, WASHC4, CDH1, ALCAM, SLC1A3, LDLR, STK24, DDX39B, STAU2, ATP6V1H, ACAT2, KIF2A, CD82, TUBB2B, GFPT1, ARF1, H4C6, MYH9, SERINC5, RPL6, CUL4A, ITGAV, ARPC5L, GNA11, H1-1, PRPF40A, RAN, STAMBP, STXBP2, EEF1A2, DCTN2, EXOC1, MYCBP2, EPB41L2, TUBB4B, RNASE4, PRDX1, NDRG1, ITGB5, HEPH, HPX, COPZ1, RPLP0, DARS1, TNFRSF10D, KRAS, H3C12, RAP2B, EFTUD2, RPL10A, ACTR1A, REG4, PLS1, NAPA, COPG1, SRSF10, DDX46, C12orf57, EPHB1, BASP1, STX7, GYS1, UQCRC2, WDR5, SMU1, PPP1R21, PSMA2, H2AC15, AP2A1, RRAS2, KLC1, EIF2A, VAPB, SRRM2, KARS1, UBE2V2, ZZEF1, THOC5, AP1G1, CEMIP, CFL1, RPS13, CD9, SPAST, PSMA7, NPM1, A2M, H2AX, H1-5, SRSF7, HDGF, TRIP10, RHOG, GPI, IQGAP1, FDFT1, GPRC5C, COPB2, CPNE2, KRT77, CHMP1A, KRT13, DPP4, NUDC, PPP6C, DDX6, CIT, RPL13, SMC2, PRSS23, ITGA9, FAM120A, TJP2, NCSTN, TCAF1, ATP1B3, ANXA13, ABI2, OLFML3, CALU, HLA-C, S100A16, RCC1, RPS4Y2, AP1M2, COPE, RAD23B, VTA1, SHC1, ROCK2, YWHAZ, PGAM1, VAMP3, DDAH2, FAS, RAB21, CLTA, MOB1B, PLAT, FAM177A1, SLC39A10, TBK1, TUBA1C, HSP90AB1, DIP2C, ATP1A2, SH3BP4, SRP9, EDC3, KRT72, PPP3CA, MASP1, EEF1G, CYB5A, F5, HMGCS1, DYNC1H1, HSPA1L, DHX9, DAAM1, TCP1, KRT38, TRIM25, SMCHD1, SNRPN, CTNNA1, EPS8, ZDHHC20, YWHAG, PSMC6, DIMT1, PAK6, PPIB, EML4, GNPNAT1, IST1, DPEP1, ADAM10, MIF, ATP1A4, TUBA3C, SIGIRR, PIK3R1, HSPA9, SLC44A1, NAA10, FAM234A, PFKL, VPS4B, RCC2, C9, HBA1, FRAT1, WARS1, ATP6V1A, USP7, PTTG1IP, POTEI, TRAP1, LYZ, PNP, GNB2, SAMHD1, VARS1, SRPK1, VPS13C, RAC2, MST1R, GOLGA7, HNRNPDL, RTN4, VAT1, PKN2, PACSIN2, JUP, BRI3BP, PSMB2, EPS8L1, FBP1, CCN1, CLTCL1, MYO1C, ABCF3, KRT79, CS, SF3B1, GOT2, UGP2, SCYL1, CSTB, RAB15, H2AC14, STRBP, CNNM3, PIP4K2A, SMPDL3B, SDF2L1, RNH1, ATP5MG, TXN, MUC13, PSME3, ABCG2, DOCK7, SLC3A2, KRT4, ESYT2, STX10, ANXA4, EPS8L3, ITM2C, TMEM165, BOP1, KHSRP, GAA, H2AC21, GAR1, JPT1, UBA1, SVIP, ANXA6, CIB1, DERA, NCAPD2, NOTCH2, DPYSL2, LMAN2, HSPE1, BROX, TUBB3, TAOK1, FARSA, RNF40, CLSTN1, FDPS, CANT1, HSPD1, GTPBP1, H4C1, CD63, RPL7A, GPA33, ENO2, HRNR, DNAJB1, MISP, NAPRT, KRT3, ARHGDIA, HP1BP3, CES2, CRKL, GGH, KRT17, YES1, HNRNPU, YWHAE, NOP56, GOLIM4, ALDH16A1, CDC16, ACLY, CUL1, DNAJA1, CCT4, PPP2R2A, PLAA, PLAUR, MATR3, KPNB1, DNM1L, F2, CHMP5, SH3KBP1, RUVBL1, CBR3, VPS51, GAK, SORL1, ERBB2, CEACAM1, EIF1AY, EIF3C, ST13, COX5B, SACK1F, DIP2B, SNRNP70, SDF4, EFR3A, STUB1, PSMA5, GPS1, GOLPH3, YWHAB, SKIC3, DNM2, ADAM9, VPS37B, KIF23, DTX3L, NAA16, IPO5, QSOX1, POTEE, HNRNPD, CSE1L, ADAM15, RAB5A, RPLP2, PROCR, SNRPD3, NQO1, IMPDH2, OLR1, ABRAXAS2, RHBDF2, EXOSC1, CD151, PIN4, VAMP1, P2RX5, USP5, ATP5ME, PSMC5, MYOF, BMP4, RAC3, RPL23A, ITGA2, KCTD14, GAPDH, PSMB3, VAMP7, TFRC, RPS6KA3, ACAA2, RAB23, SAR1A, CA9, NPNT, PTPRF, ACOT7, RABGAP1, DCUN1D3, IDH1, CDC42BPB, SND1, SLC7A5, PES1, RAB33B, HSPB1, FEN1, RPS27, NCKAP1, POTEF, H1-0, H2BC21, HNRNPCL2, BAIAP2L1, DNAJC13, RPSA, STRN3, CRB3, S100A14, TMED4, RPL21, CBX3, FLOT2, GLA, USP9X, ACP3, SOD1, NIFK, EPRS1, MPZL2, H4C11, ILF3, CKB, PYGL, MEP1B, RAB43, H4C14, PDCD10, RNPEP, PGK1, AP2B1, MANF, RPL22L1, LIMA1, TOP2A, MYH11, RTCB, KRT8, C1orf116, ILF2, QNG1, ALDH1A1, TBCD, SDCBP, DYNLL1, CTNNA2, MYL6B, LRSAM1, CAPZA2, SLC12A7, NHP2, PPP1CA, KRT27, AHNAK, EPPK1, YBX3, DKC1, ARF4, ARMC6, MEMO1, TTYH3, H4C5, PRSS22, EIF6, RPA2, PPL, NOP16, AHSG, HMGB1, MAP4K4, SKP1, LRBA, PABPC4, STIP1, IFITM2, RPL34, COPB1, CCT7, UFL1, DCD, MAGED2, CTH, H2AZ2, MYO7A, IDI1, SRP14, GFUS, FN1, DLAT, PLSCR1, COPS6, EIF2S3, ACSL3, SLC29A2, TIMP2, ILK, IGSF3, CALM2, ZDHHC5, EFHD2, FLNB, GNE, RAC1, PRDX5, CHMP6, SCRN1, PLXNA3, RPL19, HSPA1B, PTER, HNRNPL, TOE1, ATP6AP2, ACTA2, RRP12, ALDH7A1, CHLSN, CDC42BPG, RPL17, RAB25, SLC1A4, CHMP2B, TTLL12, OSBP, RPL4, EIF4A3, ACE, VAMP2, PKM, PHB2, CDH3, ITGB6, C5, ITGB4, ALDOA, RPS12, NME1-NME2, GNAI2, TM9SF3, MAPK1IP1L, PROM2, MTA2, PHLDA2, TINAGL1, LRP4, PCNA, PTP4A2, FGFBP1, GRHPR, PCBP2, ACTR1B, COX4I1, ATP2B4, PARK7, VIL1, PRDX2, FUBP3, SNX6, PYGM, SLC44A4, PALS1, TOP1, CNNM2, EFNB1, EEF1D, NMT1, LDHA, H3C11, TBC1D10A, DSG2, CDC42, ALPG, PICALM, EXOC8, HNRNPUL2, HNRNPA0, CALM3, PNKP, PPP2R1B, TAGLN2, B2M, SLC29A1, RACK1, TENM3, SLC4A7, PSAT1, H2AC7, RAB8B, GNAI3, PSMA1, EIF3M, RAB8A, AP1B1, EEF1E1, HSPH1, FAM3C, RAB14, PGLS, MLEC, GGCT, KRT28, RPL24, RECQL, EPB41L1, ACTN2, ASAP1, SLC25A4, TNPO3, KRT19, ANKFY1, KRT18, HNRNPH3, PTGFRN, NSFL1C, RPS9, GRB2, RBBP4, TARS1, RPN1, CCDC47, SYNCRIP, LTBP1, RPS14, RPS24, RUVBL2, PATJ, TARDBP, UBTD2, HSD17B4, TMED1, CCT8, CLIC4, FUCA1, RUFY1, SERPINA1, H3C8, RPL12, NOTCH1, KRT2, SLC6A6, NME1, LDHB, ARFIP1, ATP4A, ARF5, CSTF1, DSP, XRCC5, H2BC1, IGK, RHOF, UTRN, CHP1, FLNA, TXLNA, RAB20, GLG1, APRT, MTCH2, LAMC1, EIF2S1, NAPG, SLC26A6, RPL11, RACGAP1, CSNK2A2, TIPRL, KRT6C, DPYSL3, CUL4B, MYL12B, GNB3, BUB3, PIGR, CLDN7, HADHA, KRR1, C5orf15, VAMP8, PRDX3, PLXNA1, ACTN4, PSMD11, UBR4, CD99, TUBGCP3, HNRNPH2, RNPS1, PDIA4, STK26, H4C9, MYO5A, RPS21, CDC27, HP, COPS4, RAB7A, ERLIN1, RHOBTB3, APMAP, GALNT7, ERP29, CCT6A, PLXNB2, GPRC5A, MDH2, MSH2, TUFM, CPNE5, SEC22B, TMPRSS2, PAPSS2, CNPY2, PEDS1-UBE2V1, F7, EPN2, THBS1, EIF2S2, NEDD8, DPP3, TSPAN14, FLOT1, GMPPB, NOP2, ALPP, DIAPH3, RPS8, RPS27A, ARPC4, CLDN4, CKMT1A, ACTR3, NCAPH, PCBP1, RPL3, EHD1, PTP4A1, BCAP31, MYADM, HNRNPA2B1, AKR7A2, ATP1A3, SRPK2, WDR1, ARRDC1, MYO1A, PRKCSH, POLR2C, CHMP4B, ICAM2, HGS, FTSJ3, GTF3C5, U2AF1L4, KRT16, SLC39A6, ENO3, MYO16, POLR2B, CAPZA1, COPS8, DHCR24, CCAR1, PSMD4, TOM1L2, LGALS3BP, EPHB3, NHS, GPC1, SRP68, RPL9, NME2, VPS35, CLTC, NT5E, SLC25A5, TUBA4A, EZR, CLTB, CYSTM1, HLA-E, DDX19A, LAMB3, EHD4, ABCB1, PDIA6, LAP3, LSR, PPP1CC, RPS2, SART3, ACSL5, VPS28, H2AC25, NCK1, RPL8, PLS3, RAB4B, UBA6, FLVCR1, WDR33, ARPC4-TTLL3, RPSA2, TNIK, RPS17, AKR1A1, ERP44, TTN, VPS25, ZNF792, PRDX4, SNRPD2, HNRNPF, VPS36, SACK1H, RPL17-C18orf32, EPB41L5, HSPA8, TUBA1B, RPLP1, TUBB6, TUBA3D, ST14, TLN1, HSP90AA1, RPL30, TKFC, CAPN2, RAB11A, DCAF7, BAG5, H3C13, PPFIBP1, LFNG, NOMO1, ACO1, TUBB8, IGF2BP2, ARID1A, H1-2, HDAC1, PTPN23, AP2A2, HMGB2, H2AJ, SLC19A1, SMC5, APOA1, RAB1B, KLK6, COPS3, ACTR2, GCN1, CLDN2, NIBAN2, HNRNPH1, KLC2, ZFC3H1, SEC24D, SLC25A6, PITPNB, S100A6, PLG, DNMT1, RCN2, SLC38A2, NCALD, PRP4K, CHMP4C, MLF2, SELENBP1, PSMD3, RPS6KA1, ADAM17, SLC2A3, RPL7, PSAP, KRT5, MYO18A, DPP7, ZC3HAV1, MUC16, AGO2, TUBB, PSMD6, CD47, HSPA2, THOC1, SNRNP200, DIP2A, MYO9B, LGALS4, KRT7, KTN1, P4HB, HSPA1A, HINT3, SNTB1, MYO1D, ESD, RAP2C, ELOC, F11R, GBF1, SCRIB, ATP1B1, GDF15, ADSS2, GART, OCLN, PCK1, ACTN1, CD58, ERLIN2, UNC45A, DAG1, NARS1, SSRP1, RAB6A, SORD, CD2AP, TRIM26, H4C2, SMC4, COCH, STAM2, SRSF3, UGDH, EPCAM, AGR3, RAB27B, HNRNPAB, TPP2, UBE2N, SLC16A3, GSTK1, KRT75, EPHB2, ATL2, HSPG2, ADD1, SCAMP3, IFITM1, CEMIP2, SERPINF1, LTA4H, SERPINB1, APEH, B4GALT4, UEVLD, EIF3F, SPAG1, AKR7A3, PHF5A, CKAP4, HYOU1, H3C1, ITGA3, QPCT, DDX18, AIMP1, TXNRD1, NRAS, SRI, SNF8, HBA2, STAT1, ALYREF, CTNND1, TCOF1, PSMD12, FKBP1A, ECHDC1, CAMK2D, HSP90B1, MYH10, ADSL, LAMA5, MARCKSL1, CSRP1, BAG6, RAB5C, USP6NL, MVB12A, KRT20, IQGAP2, DDRGK1, APLP2, COPA, TMPO, GPC4, GOLM1, S100A11, RAB35, RPS4Y1, SRC, GAS6, DNAJC2, ATP5PO, ANKRD28, RNF213, SPTBN1, PCYT1B, SDC1, RDX, HPR, SNRPE, H3C10, TMEM45B, BIN1, ACTC1, GNB1, ATP2A2, PTK7, CORO1C, ATP6V0A1, CCT3, CD5L, VASP, LGALS3, ATP5F1B, FN3K, RBM25, TF, EPHA2, EPS8L2, BANF1, RAB11B, BCAM, HNRNPC, PRSS8, MYORG, ITGA6, KRT1, NHERF1, DLG3, SSR4, UBE3A, S100A10, CDK1, RPS7, H4C12, LRPPRC, DLG1, KRT76, ANXA11, FXR2, SLC6A9, SERPINB6, PSMC4, SLC1A5, MYL6, VTN, MITD1, H3C4, H4C3, RPL35A, ADGRE5, GPX2, RAP1B, TUBA4B, RAB2A, GOLGB1, IFITM3, CDCP1, TPM1, TSG101, RAB6B, ANXA3, EPHA5, TNFSF10, TSLIG3B, MYG1, RPS25, PSMD9, CP, MVB12B, SF3B2, ECPAS, CTNNB1, HSPA6, SF3A3, SRRT, CHD4, EDIL3, H3C15, H3C3, RPS15A, CANX, SPTAN1, PPIA, H4C4, ALDH3A1, LRP6, MSN, GDI2, AARS1, CARS1, SLC6A8, RAD21, HSPA4, PPP2R1A, PFKP, S100P, RPL35, GGT1, SMTN, RANBP2, CSNK2B, H3C14, TEP1, CNKSR2, SNTB2, API5, TMEM200A, ACBD3, CC2D1A, NAA15, AHCY, MEP1A, VCL, MTHFD1, DBNL, TPM3, FARP1, PKP3, PTPRJ, EEF2, PARP1, TPI1, XRN2, EIF4A1, EIF4A2, NEDD4, NF1, TOMM22, XRCC6, PLSCR3, PLEKHB2, PSMB5, TUBB2A, JAG1, MINK1, RPS28, CCAR2, MACROH2A1, RAP2A, STXBP3, H1-3, ATP5F1A, PCSK9, CCDC50, VPS26A, HSH2D, RPS26, DCTPP1, GNB4, SCARB2, RAB18, EPB41L4B, CKMT1B, CD81, SLC44A2, ANPEP, RAB1A, PLCB3, H3C2, YBX1, FUT8, CAP1, KRT24, KIRREL1, COG4, CD59, MRTO4, ESYT1, NCOA4, SORT1, ARHGAP35, PEBP1, THOC6, SETD4, COL12A1, PSMB8, SQSTM1, HLA-B, TBCA, SLC2A1, SNX4, POLR1D, SLC3A1, CRK, NXF1, HSPA5, DHFR, STAM, TOP2B, PSMC3, PFN1, GIPC1, TRMT2A, MAN1A1, UPF1, PDCD6, PRKDC, SLC12A2, LASP1, ACP1, RPS4X, GEMIN5, GNA13, NUCB2, H4C13, EHD3, TOLLIP, CBR1, FZD7, SLC39A14, UCHL3, CSNK2A1, PRKAR2A, TUBA3E, TM9SF2, PPIL1, LMBRD1, AP2M1, TRIP12, SSBP1, ABCE1, NACA, KRT6B, G6PD, ALB, TPM4, CDH17, ACTG2, GNG12, CDHR2, EIF3I, MTTP, PYGB, ACTBL2, PDXDC1, MOV10, PSME4, DSG1, TEX10, HNRNPR, PSMA4, RAP1A, PARP14, FUS, CST3, HPCAL1, UBB, PLEC, TMED2, CPOX, POP1, NEDD4L, RHOB, TUBG1, LRRFIP1, ACAA1, LYPLA2, EXOC7, HLA-A, STEAP3, PAFAH1B1, AIMP2, H3C6, GNAS, RAB13, FCGBP, PSMB6, UBE2V1, YWHAH, SLC20A1, KRT15, IGSF8, ITPRIPL2, CYRIB, CAPNS1, ANXA1, RRAS, UTP14A, CEACAM5, LAMB2, FASLG, PROM1, ABI1, RRP9, CFL2, ETF1, SEC23B, MARCKS, KRT6A, NAE1, USO1, APOC3, HM13, H4C8, PUM3, ATP6V1E1, TUBB1, KPNA2, CLDND1, YARS1, TMEM51, YWHAQ, PDIA3, H2AC12, DEK, CLIC1, AGR2, NRP1, RPL15, HEBP1, METAP2, ARPC2, MARK2, PABPC1, ESRP2, PEF1, PRDX6, NAB2, EBNA1BP2, ITGB1, TUBB4A, SORBS3, LYAR, HRAS, TKT, MYO1B, H1-4, DHX30, DMD, SERPINE2, EPHB4, RPS16, PRRG1, ATP2B2, ATP2C1, CD55, UBL3, OLA1, GSN, RANGAP1, RHOA, KRT9, TUBA8, TNPO1, H2BC5, IGH, ATP1A1, PRPF19, SLC1A1, RCN1, GOLGA5, SLC5A6, LIN7A, VPS37C, GSTP1, EPHA4, GC, SNRPG, CXADR, GOLGA3, CLDN3, CD46, EGFR, RHOC, RPL28, SET, DHX36, RBBP7, AKR1B10, ROR1, CCT2, LIN7C, TSPAN8, NHSL3, RAB5B, STX4, PACSIN3, DNPEP, LRRC47, MFGE8, FYN, ENO1, RPS3, RPS15, POLR2A, DHRS7, ANP32A, ARF6, XPO7, MACF1, AGRN, ITCH, FXR1, MUC17, METRNL, TRMT1L, EIF3K, TACSTD2, MYH14, RPS11, SLC16A1, PSMD13, ACTB, SPEN, H2BC18, GMDS, RFC4, H2AC8, NPTN, TGFBI, GNL3, OLFM4, PHGDH, FLII, NANS, CTSD, RPS10, GOLGA2, TRAPPC3, FYCO1, SNRPD1, PSMD5, TNS4, ARVCF, TSPAN6, THAP11, C2CD5, SDCBP2, ANXA5, MVP, TSR1, SMARCE1, UBE2M, PSMA6, CNOT12, NAP1L1, MYO5B, GOT1, KIF21A, CCT5, CUL5, H2AC4, KRT25, MYO1E, CKAP5, RAD50, KRT10, RPS20, PSMA3, ABCF2, CEP55, TSPAN15, ASNS, TAX1BP1, RBM28, MMP7, NOSTRIN, NCBP1, RPS23, POLD1, SERINC1, UBA52, PLOD3, PHB1, DMBT1, BAIAP2, ARPC3, DNAJA2, UBC, DLST, LAMB1, SLC7A1, KLC4, SFN, BRD4, PPP2CA, TUBA1A, CLU, HAPLN1, PCSK6, PRPF6, EIF3L, RHOQ, PCID2, BSG, ANXA2, EEF1A1, CD44, LAMP1, CAPN1, RPS18, SLC7A8, HDLBP, CAND1, PTGES3, PPT1, KRT31, SNAP23, APP, CYFIP1, ABCF1, PDCD6IP, LAS1L, HFE, ABCC2, SLK, CHMP2A, SI, FABP5, RALB, PAICS, ARFGEF2, ACTA1, CEL, HAT1, SEC16A, SGTA, GSR, H3C7, SRGAP1, CPNE3, RAB10, H4C16, CTTN, KRT14, H2AC20, HNRNPA3, INF2, SF3B3, STX3, CSPG4, ATP2B1, ITGB3, CALM1, PRKRA, SDC4, MYDGF, PFDN4, FAT1, DSG3, FASN, AOC1, SCARB1, CAD, LRP5, MYO6, KIFBP, MATN2, SEC24C, TSPAN1, ACTG1, PPFIA3, RAB3GAP1, CRYZL1, ENPP3, LYN, CNKSR3, DDAH1, IPO8, SLC20A2, LARS1, H4C15, VCP, EIF3A, ACACA, PPA1, PARP4, GRK2, PDXK

Column: 41598_2020_74810_MOESM1_ESM.xlsx-Unity-15_common_elements_in_GSE31023_Exocarta_VP_protein_and_mRNA
Caption: search for CRC cells in Vesiclepedia revealed 37 research sets containing 22,375 proteins and **1**  Supplementary Information 1
Genes (15): RHOB, HSP90AB1, PRDX1, TLN1, RPS4X, LFNG, TGFBI, AHNAK, TMEM51, GNPNAT1, CNPY2, MARCKSL1, FARP1, SLC25A5, RPSA
